Paper: PMC9047012
Gene lists read by software from the paper's tables and supplementary files (Rummagene). Names were converted to human gene symbols, whatever the organism studied; row order is not kept.

Column: v1.xml-Table_2-Gene_Symbol
Genes (21): CCL8, CXCL10, CXCL11, CXCL9, GBP1, GBP5, GZMB, IFI35, IL32, IL4I1, ISG15, ISG20, LILRB1, PDE7A, RRP8, RSAD2, SLAMF7, SOCS1, SPATS2L, WARS1, ZBP1
